Paper: PMC10565876 (part 4 of 21)
Gene lists read by software from the paper's tables and supplementary files (Rummagene). Names were converted to human gene symbols, whatever the organism studied; row order is not kept.

Column: mmc5.xlsx-DCAF7-Prey; mmc5.xlsx-DCAF7-PreyGene
Caption: Supplemental Table S5
Genes (566): AAK1, AARS1, ABLIM1, ABR, ACACA, ACLY, ACOT1, ADNP, AGFG1, AHCTF1, AHCYL1, AHNAK, AHNAK2, AHSA1, AIP, AKAP17A, ANK3, ANKHD1, ANKRD17, ANLN, ANXA1, ANXA2, ARAP1, ARF3, ARFGAP1, ARID1A, ARPIN, ATN1, ATP5F1A, ATP5F1B, ATP6V1A, ATXN2L, AUTS2, BAG3, BCL2L2, BCL9, BRINP1, BRIP1, CACTIN, CACYBP, CAD, CALD1, CALM3, CAPZB, CBX3, CCDC25, CCDC43, CCDC85C, CCNT1, CCT2, CCT3, CCT4, CCT6A, CCT7, CCT8, CD2AP, CDC37, CDK11B, CDV3, CFL1, CHAMP1, CHD4, CHMP5, CHORDC1, CIAPIN1, CIP2A, CKAP5, CLIC1, CLTC, CNN2, CNN3, COIL, COL4A1, COMMD8, COPA, COPG2, COPRS, COPS7B, COPZ1, CORO1B, CPNE3, CPSF3, CPSF6, CRK, CRKL, CRYBG3, CSDE1, CSE1L, CSRP1, CSTF2T, CTNNA1, CTPS1, CTTN, CWC27, DBN1, DCAF7, DCD, DCP1A, DCP1B, DDX20, DDX21, DDX39B, DDX3X, DDX42, DDX5, DDX6, DEK, DENND4C, DHRS2, DHX15, DHX38, DHX9, DLGAP5, DNAH14, DNAJB1, DNAJC7, DNM1L, DOCK6, DPYSL2, DSC1, DSG1, DSP, DUT, DVL2, DYNC1H1, DYRK1A, EDC3, EDC4, EEF1A1, EEF1A2, EEF1D, EEF1G, EEF2, EEFSEC, EFHD2, EFTUD2, EIF2A, EIF2S1, EIF3B, EIF4A1, EIF4B, EIF4ENIF1, EIF4G2, EIF4G3, EIF4H, EIF5, EIF5A, EMD, EMSY, ENAH, ENO1, EPB41, EPRS1, EPS15L1, ERBIN, ERH, EZR, FASN, FBL, FBRS, FBRSL1, FBXL4, FEN1, FHL1, FKBP4, FLNA, FLNB, FLNC, FSCN1, FUBP3, G3BP1, G6PD, GAPDH, GATAD2A, GEMIN5, GIGYF2, GLMN, GLOD4, GMPS, GPN1, GSDME, GSE1, GTF2A1, GTF2E2, GTF2F2, GTF2I, H1-0, H1-2, H1-4, H2BC13, H3-4, H4C1, HCFC1, HDAC2, HDGFL1, HDLBP, HELZ, HINT1, HLCS, HNRNPA1, HNRNPA2B1, HNRNPA3, HNRNPD, HNRNPDL, HNRNPF, HNRNPK, HNRNPL, HNRNPM, HNRNPR, HNRNPU, HP1BP3, HSP90AA1, HSP90AB1, HSPA1A, HSPA4, HSPA5, HSPA6, HSPA8, HSPB1, HSPD1, HSPH1, IBTK, IDH1, IFIT5, IFT74, IGF2BP2, ILF3, ILKAP, IP6K1, JMJD1C, JPT1, JUP, KANK2, KATNA1, KEAP1, KHDRBS1, KHSRP, KIAA1143, KIF5B, KNL1, KPLCE, KPNB1, KPRP, KRT18, LARP1, LASP1, LDHA, LDHB, LENG8, LGALS1, LIMA1, LIN54, LPP, LRTM3, LSM14B, LUZP1, LZIC, MAGEA4, MAGED2, MAP1A, MAP2, MAP4, MAP4K4, MATR3, MBNL1, MCCC1, MED16, MEF2D, MICAL3, MISP, MPRIP, MRE11, MRTFB, MSRB3, MTHFD1, MXRA5, MYH10, MYH14, MYH6, MYH9, NACA, NACC1, NANP, NAP1L1, NASP, NBAS, NCOR2, NDRG2, NELFE, NES, NFKBIE, NINJ2, NOB1, NONO, NOP2, NPM1, NSFL1C, NT5C2, NUCLEOLIN, NUDC, NUDCD2, NUDCD3, NUDT5, NUMB, NUMBL, NUP153, NUP214, NUP37, NUP50, NUP98, OBSCN, OSBPL1A, PABPC1, PABPC4, PAGE2, PAICS, PAK2, PALLD, PARD3, PARP1, PARP12, PATL1, PBK, PC, PCBP1, PCBP2, PCCA, PCNP, PDAP1, PDCD5, PDLIM4, PDLIM5, PDLIM7, PEA15, PEPD, PES1, PFDN2, PFDN4, PFDN5, PFDN6, PFN2, PGAM1, PGK1, PGRMC2, PHGDH, PIH1D1, PKM, PLEC, PLEKHA5, PLIN3, PLRG1, PPIA, PPIP5K2, PPP1CB, PPP1R13L, PPP4R1, PRDX1, PRDX6, PRKDC, PRMT1, PRMT7, PRPF3, PRPF40A, PRRC2A, PRRC2C, PSMD1, PSMD2, PSMD4, PSMD8, PTBP1, PTPN11, PTPRK, PUS7, PXN, PYGL, QKI, RAB1A, RACK1, RAN, RANBP1, RANBP2, RANGAP1, RAP1GAP2, RARS1, RBBP7, RBM10, RBM11, RBM12, RBM25, RBM26, RBM27, RBM33, RBMS1, RBMS2, RCC2, REEP4, RFX5, RLF, ROBO1, RPAP3, RPL10, RPL11, RPL12, RPL13, RPL14, RPL15, RPL17, RPL18, RPL18A, RPL19, RPL24, RPL29, RPL3, RPL30, RPL4, RPL6, RPL8, RPLP0, RPLP2, RPS11, RPS20, RPS23, RPS3A, RPS4X, RPS6, RPS6KA1, RPS8, RTCB, RTN4, RUVBL1, RUVBL2, S100A10, S100A7, S100A8, S100A9, SAFB, SAP130, SAP30BP, SART1, SEC16A, SERBP1, SERPINB12, SF1, SF3A1, SF3B1, SF3B2, SFPQ, SH3KBP1, SH3PXD2B, SIN3B, SKA3, SLC25A3, SLC25A5, SMAP2, SMARCE1, SMTN, SNRNP200, SNRPA1, SNRPD1, SNW1, SNX1, SON, SOWAHC, SPTBN1, SRP68, SRRM1, SRRM2, SRSF11, STAM2, STAT1, STAT3, STAU1, STEAP3, STIP1, STK38, STMN1, STRAP, STRBP, SUGT1, SURF4, SVIL, SWAP70, SYNPO, TAF6, TAF9, TAGLN2, TARDBP, TCERG1, TCF20, TCP1, TDP2, THOC2, THRAP3, TIPRL, TJP1, TMEM161B, TMPO, TMSB10, TMSB4X, TNRC6B, TOX4, TPM3, TRIM11, TRIM28, TRIP6, TTC4, TUBA1B, TUBA1C, TUBA3E, TUBB, TUBB3, TWF1, TWF2, TXN, TXNDC9, TXNL1, U2SURP, UBAP2, UBAP2L, UBC, UNC45A, USP14, USP15, USP34, USP5, VAPB, VBP1, VCP, VCPIP1, VDAC2, VIM, WASHC4, WDFY1, WDR70, WIPI2, WIZ, WWOX, XPO1, XRCC6, XRN1, YAP1, YEATS2, YKT6, YTHDF1, YTHDF2, YWHAB, YWHAE, ZBTB33, ZC3H13, ZC3H14, ZC3H7A, ZC3HAV1, ZDHHC5, ZFR, ZGRF1, ZMYM4, ZNF185, ZNF207, ZNF233, ZNF281, ZNF384, ZNF532, ZNF609, ZNF638, ZNF703, ZSCAN21

Column: mmc5.xlsx-DCAF8-Prey
Caption: Supplemental Table S5
Genes (434): AAK1, AARS1, AATF, ABCF1, ABCF3, ACACA, ACACB, ACOT1, ACTL6A, ADGRG7, AHNAK, AHNAK2, AHSA1, ANKS1A, ANXA1, ANXA2, ARF3, ARFGAP1, ARHGEF2, ARID1A, ARNT, ARPIN, ATG3, ATP6V1A, ATR, ATXN2L, BAG3, BCL2L2, BCL9, BOLA2, CACNA1A, CACNA1D, CACYBP, CALD1, CALM2, CAP1, CAPZB, CAST, CCDC25, CCDC43, CCT2, CCT8, CD2AP, CDV3, CFDP1, CFL1, CHAMP1, CHD4, CHMP5, CHORDC1, CIAPIN1, CIP2A, CKAP5, CLIC1, CLINT1, CNN2, CNN3, COMMD8, COPG2, COPS5, COPS7A, CORO1B, CPNE3, CPSF3, CREM, CRK, CRKL, CROCC, CSDE1, CSRP1, CSTF2T, CTNNA1, CTPS1, CTTN, CUL4A, DCAF8, DCD, DCP1A, DDB1, DDX3X, DDX42, DDX5, DEK, DENND4C, DHX15, DIAPH2, DNAH10, DNAH8, DNAJB1, DNAJC13, DNM1L, DNMBP, DPYSL2, DPYSL3, DPYSL4, DSG1, DSP, DTX3L, DVL2, DVL3, DYNC1H1, DYNC1I2, DYRK2, EEF1A1, EEF1A2, EEF1D, EEF2, EFHD2, EFTUD2, EIF2A, EIF2S2, EIF4A1, EIF4B, EIF4G2, EIF4H, EIF5, EIF5A, ELP4, ENO1, EPPK1, EPS15L1, EPS8L2, ESYT1, EXOC3, EZR, FABP5, FAM114A1, FAM50A, FAM90A14, FAM91A1, FANCL, FASN, FBH1, FEN1, FKBP4, FLNA, FLNC, FUS, G6PD, GAPDH, GCN1, GEMIN5, GIGYF2, GLMN, GNL2, GOLGA6A, GOLGA6L2, GPRC5B, GPRIN1, GSDME, GTF2A1, H1-0, H1-2, H1-4, H2AC11, H2BC18, H3-4, H4C1, HAS1, HCFC1, HDLBP, HERC1, HINT1, HLCS, HNRNPA1, HNRNPA2B1, HNRNPD, HNRNPF, HNRNPH3, HNRNPK, HNRNPL, HNRNPM, HNRNPR, HNRNPU, HP1BP3, HS1BP3, HSP90AA1, HSP90AB1, HSPA1A, HSPA5, HSPA8, HSPB1, IFI16, IFIT5, IFT172, IFT74, IGBP1, IL18, IL27, IRAK1, IST1, JMJD1C, JPT1, JUP, KHSRP, KLC1, KPNA5, KRT18, LAMA2, LARP1, LASP1, LGALS1, LIMA1, LIMCH1, LPP, LRPPRC, LRTM3, LUZP1, LYPLA2, LZIC, MACF1, MAGEA4, MAGED2, MAN1C1, MAP4, MAPRE1, MAPT, MAZ, MCCC1, MRE11, MRTFB, MSN, MYH9, N4BP1, NACA, NANP, NAP1L1, NAP1L4, NASP, NCK1, NEDD8, NES, NF2, NHLRC2, NINJ2, NMT1, NOB1, NONO, NPM1, NSF, NSFL1C, NT5C2, NUCLEOLIN, NUDC, NUDT5, NUMB, NUMBL, NUP214, NUP88, PAGE2, PAICS, PAIP1, PALLD, PALM2AKAP2, PAPOLA, PAPOLB, PC, PCBP1, PCBP2, PCCA, PCMT1, PCNP, PDAP1, PDLIM4, PDLIM5, PDLIM7, PEA15, PFN2, PGAM1, PGRMC2, PHACTR4, PHAX, PIH1D1, PKM, PLEC, PLEKHA5, PLIN3, PML, PPIA, PPME1, PPP1R10, PPP1R12A, PPP1R13L, PPP2R2A, PPP4R1, PRDX1, PRDX3, PRDX4, PRDX6, PREX1, PRKAR2A, PRMT7, PSMD1, PSMD8, PTPN11, PTPN12, PTPN23, PXN, RAB11FIP5, RACK1, RAN, RANBP1, RANBP3, RANGAP1, RARS1, RCC2, RNASE1, ROBO2, RPAP3, RPL10, RPL13, RPL14, RPL15, RPL18, RPL18A, RPL24, RPL27A, RPL29, RPL6, RPL7A, RPLP2, RPS16, RPS23, RPS3A, RPS6KA1, RREB1, RTN4, RUVBL1, S100A11, S100A9, SAFB, SAP30BP, SART1, SART3, SERBP1, SF1, SF3B1, SFPQ, SH3PXD2B, SHC1, SLC10A3, SLC25A5, SLK, SMAP1, SMTN, SMYD5, SNAP23, SNAP29, SND1, SNRPA1, SNRPD1, SNRPE, SNW1, SNX1, SNX2, SNX5, SNX9, SON, SOX9, SRP68, SRSF11, SSX2IP, STAM2, STAT1, STAT3, STIP1, STK38, STMN1, STRAP, SUGT1, SWAP70, SYNJ2, SYNPO, TACC1, TAF7, TAGLN2, TANGO6, TBC1D10A, TBC1D8, TCERG1, TCOF1, TCP1, TDP2, THOC2, THRAP3, TIPRL, TLN1, TMEM161B, TMPO, TMSB4X, TOX4, TRIM25, TRIM28, TRIP6, TRMT5, TTC1, TTF2, TUBA1B, TUBA3E, TUBB, TWF1, TWF2, TXN, TXNL1, UBAP2L, UBC, UBR1, UFD1, UNC45A, USP14, USP15, USP24, USP28, VARS1, VBP1, VCL, VCPIP1, VIM, WARS1, WDR43, WIPI1, WIPI2, WWOX, XRN1, YJU2, YKT6, YWHAB, ZBTB33, ZC3H11A, ZGRF1, ZMYM4, ZNF185, ZNF714, ZYX

Column: mmc5.xlsx-DCAF8-PreyGene
Caption: Supplemental Table S5
Genes (435): AAK1, AARS1, AATF, ABCF1, ABCF3, ACACA, ACACB, ACOT1, ACTL6A, ADGRG7, AHNAK, AHNAK2, AHSA1, ANKS1A, ANXA1, ANXA2, ARF3, ARFGAP1, ARHGEF2, ARID1A, ARNT, ARPIN, ATG3, ATP6V1A, ATR, ATXN2L, BAG3, BCL2L2, BCL9, BOLA2, CACNA1A, CACNA1D, CACYBP, CALD1, CALM2, CAP1, CAPZB, CAST, CCDC25, CCDC43, CCT2, CCT8, CD2AP, CDV3, CFDP1, CFL1, CHAMP1, CHD4, CHMP5, CHORDC1, CIAPIN1, CIP2A, CKAP5, CLIC1, CLINT1, CNN2, CNN3, COMMD8, COPG2, COPS5, COPS7A, CORO1B, CPNE3, CPSF3, CREM, CRK, CRKL, CROCC, CSDE1, CSRP1, CSTF2T, CTNNA1, CTPS1, CTTN, CUL4A, DCAF8, DCD, DCP1A, DDB1, DDX3X, DDX42, DDX5, DEK, DENND4C, DHX15, DIAPH2, DNAH10, DNAH8, DNAJB1, DNAJC13, DNM1L, DNMBP, DPYSL2, DPYSL3, DPYSL4, DSG1, DSP, DTX3L, DVL2, DVL3, DYNC1H1, DYNC1I2, DYRK2, EEF1A1, EEF1A2, EEF1D, EEF2, EFHD2, EFTUD2, EIF2A, EIF2S2, EIF4A1, EIF4B, EIF4G2, EIF4H, EIF5, EIF5A, ELP4, ENO1, EPPK1, EPS15L1, EPS8L2, ESYT1, EXOC3, EZR, FABP5, FAM114A1, FAM50A, FAM90A14, FAM91A1, FANCL, FASN, FBH1, FEN1, FKBP4, FLNA, FLNC, FUS, G6PD, GAPDH, GCN1, GEMIN5, GIGYF2, GLMN, GNL2, GOLGA6A, GOLGA6L2, GPRC5B, GPRIN1, GSDME, GTF2A1, H1-0, H1-2, H1-4, H2AC11, H2BC18, H3-4, H4C1, HAS1, HCFC1, HDLBP, HERC1, HINT1, HLCS, HNRNPA1, HNRNPA2B1, HNRNPD, HNRNPF, HNRNPH3, HNRNPK, HNRNPL, HNRNPM, HNRNPR, HNRNPU, HP1BP3, HS1BP3, HSP90AA1, HSP90AB1, HSPA1A, HSPA5, HSPA8, HSPB1, IFI16, IFIT5, IFT172, IFT74, IGBP1, IL18, IL27, IRAK1, IST1, JMJD1C, JPT1, JUP, KHSRP, KLC1, KPNA5, KRT18, LAMA2, LARP1, LASP1, LGALS1, LIMA1, LIMCH1, LPP, LRPPRC, LRTM3, LUZP1, LYPLA2, LZIC, MACF1, MAGEA4, MAGED2, MAN1C1, MAP4, MAPRE1, MAPT, MAZ, MCCC1, MRE11, MRTFB, MSN, MYH9, N4BP1, NACA, NANP, NAP1L1, NAP1L4, NASP, NCK1, NEDD8, NES, NF2, NHLRC2, NINJ2, NMT1, NOB1, NONO, NPM1, NSF, NSFL1C, NT5C2, NUCLEOLIN, NUDC, NUDT5, NUMB, NUMBL, NUP214, NUP88, PAGE2, PAICS, PAIP1, PALLD, PALM2AKAP2, PAPOLA, PAPOLB, PC, PCBP1, PCBP2, PCCA, PCMT1, PCNP, PDAP1, PDLIM4, PDLIM5, PDLIM7, PEA15, PFN2, PGAM1, PGRMC2, PHACTR4, PHAX, PIH1D1, PKM, PLEC, PLEKHA5, PLIN3, PML, PPIA, PPME1, PPP1R10, PPP1R12A, PPP1R13L, PPP2R2A, PPP4R1, PRDX1, PRDX3, PRDX4, PRDX6, PREX1, PRKAR2A, PRMT7, PSMD1, PSMD8, PTPN11, PTPN12, PTPN23, PXN, RAB11FIP5, RACK1, RAN, RANBP1, RANBP3, RANGAP1, RARS1, RCC2, RNASE1, ROBO2, RPAP3, RPL10, RPL13, RPL14, RPL15, RPL18, RPL18A, RPL24, RPL27A, RPL29, RPL6, RPL7A, RPLP2, RPS16, RPS23, RPS3A, RPS6KA1, RREB1, RTN4, RUVBL1, S100A11, S100A9, SAFB, SAP30BP, SART1, SART3, SERBP1, SF1, SF3B1, SFPQ, SH3PXD2B, SHC1, SLC10A3, SLC25A5, SLK, SMAP1, SMTN, SMYD5, SNAP23, SNAP29, SND1, SNRPA1, SNRPD1, SNRPE, SNW1, SNX1, SNX2, SNX5, SNX9, SON, SOX9, SRP68, SRSF11, SSX2IP, STAM2, STAT1, STAT3, STIP1, STK38, STMN1, STRAP, SUGT1, SWAP70, SYNJ2, SYNPO, TACC1, TAF7, TAGLN2, TANGO6, TBC1D10A, TBC1D8, TCERG1, TCOF1, TCP1, TDP2, THOC2, THRAP3, TIPRL, TLN1, TMEM161B, TMPO, TMSB4X, TOX4, TRIM25, TRIM28, TRIP6, TRMT5, TTC1, TTF2, TUBA1B, TUBA3E, TUBB, TWF1, TWF2, TXN, TXNL1, UBAP2L, UBC, UBR1, UFD1, UGT2B15, UNC45A, USP14, USP15, USP24, USP28, VARS1, VBP1, VCL, VCPIP1, VIM, WARS1, WDR43, WIPI1, WIPI2, WWOX, XRN1, YJU2, YKT6, YWHAB, ZBTB33, ZC3H11A, ZGRF1, ZMYM4, ZNF185, ZNF714, ZYX

Column: mmc5.xlsx-DCAF10-Prey; mmc5.xlsx-DCAF10-PreyGene
Caption: Supplemental Table S5
Genes (545): A2ML1, AAK1, AASDHPPT, ABCA13, ABCC5, ABHD14B, ACACA, ACACB, ACOT1, AHNAK, AHNAK2, AHSA1, AIP, AKAP1, AKAP12, ALMS1, ANKRD17, ANXA1, ANXA2, ARF3, ARFGAP1, ARFGAP3, ARFIP1, ARGLU1, ARHGAP29, ARHGEF17, ARID1B, ARNT, ARPIN, ASCC3, ATG2A, ATP5F1A, ATXN2L, BAG3, BCL9, BLMH, BOLA2, CACUL1, CACYBP, CAD, CALD1, CAPNS1, CAPZB, CARD11, CAST, CCDC50, CCDC6, CCT2, CCT4, CCT5, CCT6A, CCT8, CD2AP, CDC37, CDCA2, CDV3, CEP170, CFL1, CHD4, CHD8, CHMP2B, CHORDC1, CIAPIN1, CIP2A, CKAP5, CLINT1, CLTCL1, CNN2, CNN3, CNOT1, CNOT12, COMMD8, COPG2, COPZ1, CORO1B, CPLX1, CPNE3, CPNE6, CPSF3, CRACD, CRK, CRKL, CROCC, CRYBG3, CSDE1, CSE1L, CSTF2, CTPS1, CTTN, CYFIP2, DBN1, DBNL, DCAF10, DCD, DCP1A, DCP1B, DDHD1, DDX3X, DDX5, DEK, DENND4C, DHRS2, DHX9, DIAPH2, DLG5, DLGAP5, DNAH17, DNAJB1, DNAJC13, DNM1L, DNMT1, DOCK9, DOK1, DPYSL2, DPYSL3, DPYSL4, DSC1, DSG1, DSG2, DSP, DST, DTX3L, DVL2, DVL3, DYNC1H1, ECD, EDC4, EEF1A1, EEF1A2, EEF1B2, EEF1G, EEF2, EFHD2, EHBP1, EIF2A, EIF2S1, EIF3C, EIF3D, EIF3G, EIF4A1, EIF4B, EIF4ENIF1, EIF4G2, EIF4H, EIF5, ELOVL5, ELP4, EMSY, ENO1, EPB41, EPRS1, EPS8L2, ERBIN, ERC1, ESYT1, EVC2, EZR, FABP5, FAM114A1, FAM120B, FAM91A1, FANCM, FASN, FEN1, FHOD1, FKBP4, FLNA, FLNB, FLNC, FN3KRP, FSCN1, FUS, G3BP1, G6PD, GAPDH, GART, GCN1, GEMIN5, GIGYF2, GLMN, GNL2, GSDME, GTF2A1, H1-0, H2AC11, H2BC18, H4C1, HCFC1, HDLBP, HELLS, HGS, HLCS, HNRNPA1, HNRNPA2B1, HNRNPF, HNRNPK, HNRNPM, HNRNPU, HSP90AA1, HSP90AB1, HSPA1A, HSPA4, HSPA5, HSPA8, HSPB1, HSPH1, IBTK, IFIT5, IFT172, IFT74, IGBP1, IGF2R, IL18, INPP5F, IPO7, IQCN, ISY1, JMJD1C, JPT1, JUP, KEAP1, KIAA1217, KIF11, KIF13B, KIF4A, KIF5B, KLC1, KNL1, KPRP, KRI1, KRT18, LARP1, LASP1, LDHA, LDHB, LGALS1, LIMA1, LINGO4, LMNA, LPP, LRPPRC, LRTM3, LUC7L2, LUC7L3, LUZP1, LYPLA2, MACF1, MAGEA4, MAGED2, MAP1B, MAP3K20, MAP4, MAP4K4, MASTL, MAVS, MCCC1, MCCC2, MCM3AP, MICAL3, MISP, MKI67, MLH1, MRE11, MRTFB, MSN, MSRB3, MTHFD1, MTR, MUC16, MYH14, MYH9, N4BP1, N4BP2, NACA, NANP, NAP1L1, NAP1L4, NASP, NCAPH, NCK1, NCOA2, NDRG1, NEDD4L, NEK9, NES, NFIB, NOB1, NONO, NPM1, NSFL1C, NUCLEOLIN, NUDC, NUDCD2, NUDCD3, NUDT4, NUDT5, NUMA1, NUMB, NUMBL, NUP214, OGA, PABPC1, PAGE2, PAICS, PAK2, PALLD, PALM, PALM2AKAP2, PAPOLB, PARD3, PARP1, PATJ, PC, PCBP1, PCBP2, PCCA, PCCB, PCMT1, PCNA, PCNP, PDAP1, PDIA6, PDLIM4, PDLIM5, PEA15, PES1, PFDN2, PFN2, PGRMC2, PIH1D1, PINX1, PKM, PLCL1, PLEC, PLEKHA5, PLEKHM1, PLIN3, PLRG1, PNN, PPIA, PPL, PPME1, PPP1R13L, PPP2R2A, PPP4R1, PPP6R3, PRDX1, PRDX2, PRDX3, PRDX4, PRDX6, PREX1, PRKDC, PRMT7, PRRC1, PRRC2C, PSMD1, PSMD8, PTBP1, PTPN11, PTPN12, PTPN2, PTPN23, PTPRZ1, PUF60, PUS7, PXN, RAB1A, RACK1, RAD18, RAI14, RAN, RANBP2, RANBP3, RANGAP1, RAPGEF2, RAPGEF6, RAPH1, RARS1, RBM39, RBMX, RBMXL3, RCC2, ROR1, RPAP3, RPL11, RPL13, RPL14, RPL15, RPL17, RPL18, RPL18A, RPL23, RPL24, RPL27A, RPL3, RPL4, RPL6, RPL8, RPLP2, RPRD2, RPS11, RPS14, RPS15A, RPS2, RPS23, RPS24, RPS26, RPS3, RPS3A, RPS4X, RPS6, RPS8, RPS9, RTN4, RUBCNL, RUVBL1, RYR2, S100A9, SACK1G, SAFB, SAFB2, SAP30BP, SBNO1, SEC16A, SEC24A, SEC24B, SERBP1, SERPINB12, SFPQ, SH3PXD2B, SHC1, SKIC2, SLAIN2, SLC22A23, SLC25A3, SLC25A5, SLC7A5, SLK, SMAP1, SNAP29, SNRPA1, SNX1, SNX2, SON, SPAG5, SPAG7, SPTAN1, SRP68, SRSF11, SRSF7, SSH3, ST13, STAT1, STAT3, STAU2, STIP1, STK38, STMN1, STRAP, STRN4, SUB1, SUGT1, SWAP70, SYNJ2, SYNPO, SZT2, TAF1, TAGLN2, TANC1, TANC2, TBC1D8, TCF20, TCP1, TDP2, TEX101, TFCP2, THOC2, THOP1, TIPRL, TJP1, TLN1, TMSB4X, TNS3, TOX4, TP53BP1, TP53BP2, TPM3, TPR, TRANK1, TRIO, TRIP6, TTC1, TTN, TUBA1B, TUBA1C, TUBA3E, TUBB, TUBB2B, TUBB6, TUBGCP3, TUFM, TWF1, TWF2, TXN, TXNDC12, TXNL1, TXNRD1, U2AF2, UBAP2, UBAP2L, UBC, UBE2O, UFD1, UNC45A, USP14, USP15, USP5, UTRN, VARS1, VBP1, VCPIP1, VDAC1, VDAC2, VIM, VPS13C, WBP11, WIPI1, WIPI2, WNK1, WWC3, WWOX, XIRP2, XRN1, YAP1, YKT6, YWHAB, ZBTB21, ZBTB33, ZBTB35, ZGRF1, ZNF185, ZNF280C, ZSCAN21, ZYX

Column: mmc5.xlsx-DCAF11-Prey
Caption: Supplemental Table S5
Genes (1212): AAK1, AARS1, ABCA13, ABCA2, ABCC5, ABCD3, ABCF1, ABCF2, ABCF3, ABHD15, ABI1, ABLIM1, ABR, ACACA, ACACB, ACADM, ACIN1, ACLY, ACOT1, ACTBL2, ACTN1, ACTN4, ACTR2, ADAR, ADD1, ADD3, ADNP, ADSL, AFG2A, AFG3L2, AFTPH, AGAP1, AGFG1, AHCTF1, AHNAK, AHNAK2, AHSA1, AIMP2, AIP, AKAP1, AKAP12, ALDH18A1, ALDH3A2, ALMS1, AMPD2, ANAPC4, ANKHD1, ANKRD17, ANKRD52, ANKS1A, ANLN, ANXA1, ANXA2, ANXA5, AP1G1, AP2S1, AP3B1, AP3D1, APBB1, APC, APOB, ARAP3, ARCN1, ARF3, ARF4, ARFGAP1, ARFGAP2, ARFGAP3, ARFGEF2, ARFGEF3, ARHGAP1, ARHGAP21, ARHGAP29, ARHGAP5, ARHGEF10, ARHGEF18, ARHGEF40, ARID1A, ARID1B, ARPIN, ASAP1, ASCC3, ASNS, ASPSCR1, ATG2B, ATG3, ATP5F1A, ATP5F1B, ATP6V1A, ATP6V1C1, ATP9B, ATXN2L, BAG2, BAG3, BAIAP2, BAZ1A, BCAR1, BCAS3, BCL2L2, BEX3, BICD2, BIRC6, BMS1, BOD1L1, BRAP, BRIP1, BUB1B, CACYBP, CAD, CALB2, CALD1, CALM2, CAMK2G, CAMK4, CAMSAP1, CAMSAP2, CAP1, CAPN1, CAPN13, CAPZA1, CAPZB, CARMIL2, CASP4, CAST, CBL, CC2D1A, CCAR1, CCAR2, CCDC124, CCDC186, CCDC22, CCDC25, CCDC43, CCDC50, CCDC6, CCDC85C, CCNB1, CCNT1, CCP110, CCSER2, CCT2, CCT3, CCT4, CCT5, CCT6A, CCT7, CCT8, CCZ1, CD2AP, CD44, CDC23, CDC27, CDC37, CDK1, CDK11B, CDK4, CDV3, CEP131, CEP170, CEP43, CEP44, CEP57L1, CEP85, CEP97, CFL1, CHAMP1, CHD4, CHD6, CHD7, CHMP5, CHORDC1, CIAPIN1, CIP2A, CKAP5, CLASP1, CLIC1, CLINT1, CLMN, CLTC, CLUH, CNDP2, CNN2, CNN3, CNOT1, CNOT12, COIL, COL12A1, COMMD8, COPA, COPB1, COPB2, COPG2, COPRS, COPS3, COPS4, COPS5, COPS6, COPS7A, COPZ1, COPZ2, CORO1B, CORO1C, CORO7-PAM16, COTL1, CPNE3, CPSF3, CPSF6, CRACD, CRK, CRKL, CROCC, CRYBG3, CSDE1, CSE1L, CSRP1, CSTF2, CSTF2T, CTNND1, CTPS1, CTTN, CUEDC2, CUL4A, CYB5B, CYFIP1, CYLD, CYTH4, DBN1, DBNL, DCAF11, DCP1A, DCP1B, DCTN1, DCTN2, DCUN1D1, DDB1, DDHD1, DDOST, DDX1, DDX19A, DDX20, DDX39A, DDX39B, DDX3X, DDX42, DDX43, DDX5, DDX6, DENND4C, DEPDC1B, DERL1, DHPS, DHRS2, DHX15, DHX16, DHX29, DHX36, DHX38, DHX9, DIAPH1, DIAPH2, DIP2A, DKC1, DLG1, DLG5, DLGAP5, DNAAF2, DNAH7, DNAJA1, DNAJB1, DNAJC13, DNAJC7, DNM1L, DNMBP, DNMT1, DOCK2, DOCK7, DPYSL2, DPYSL3, DRG1, DRG2, DSG1, DSG2, DSP, DST, DSTN, DTX3L, DUS2, DVL2, DVL3, DYNC1H1, DYNC1I2, DYNC1LI1, DYNLL1, ECD, ECPAS, EDC4, EDF1, EDRF1, EEF1A1, EEF1A2, EEF1B2, EEF1D, EEF1G, EEF2, EFHD2, EFTUD2, EHBP1, EIF2A, EIF2S1, EIF2S2, EIF3A, EIF3B, EIF3C, EIF3D, EIF3E, EIF3F, EIF3G, EIF3L, EIF3M, EIF4A1, EIF4B, EIF4ENIF1, EIF4G2, EIF4G3, EIF4H, EIF5, EIF5A, EIF5B, ELOC, ELP3, ELP4, ELP5, ELP6, EML4, EMSY, ENO1, EPB41, EPG5, EPHA2, EPRS1, EPS15, EPS15L1, EPS8, EPS8L2, ERBIN, ERC1, ERC2, ERCC6L, ERH, ESF1, ESYT1, ETF1, ETFA, EVC2, EXD2, EXOC3, EXOC4, EXOC5, EZR, FAM107B, FAM114A1, FAM114A2, FAM120A, FAM50A, FAM91A1, FARSB, FASN, FBL, FBXO30, FEN1, FERMT2, FHL1, FHOD1, FKBP3, FKBP4, FLII, FLNA, FLNB, FLNC, FMNL1, FRYL, FSCN1, FTSJ3, FUBP3, FUS, FXR1, G3BP1, G6PD, GABPA, GAK, GAPDH, GAPVD1, GART, GATAD2B, GCN1, GDI2, GEMIN4, GEMIN5, GGA3, GIGYF1, GIGYF2, GIT1, GLMN, GMPS, GNL2, GOLGA2, GOLGA3, GORASP2, GPATCH11, GPHN, GPN1, GRIP1, GRK2, GSDME, GSE1, GSPT2, GSTA3, GSTCD, GSTO1, GTF2E1, GTF2F2, GTF3C5, GYG1, H1-0, H1-10, H2BC13, H3-4, H4C1, HACD3, HARS2, HAS1, HAUS6, HBS1L, HCFC1, HDAC2, HDAC6, HDLBP, HEATR5A, HEATR6, HELZ, HERC1, HGS, HK1, HLCS, HMMR, HNRNPA0, HNRNPA1, HNRNPA2B1, HNRNPA3, HNRNPD, HNRNPDL, HNRNPF, HNRNPK, HNRNPL, HNRNPM, HNRNPR, HNRNPU, HS1BP3, HSP90AA1, HSP90AB1, HSP90B1, HSPA1A, HSPA4, HSPA5, HSPA6, HSPA8, HSPA9, HSPB1, HSPD1, HSPH1, HUWE1, IARS1, IBTK, IFIT3, IFIT5, IFT172, IFT74, IGBP1, IGF2BP2, IK, ILF3, INF2, INPP5F, INPPL1, INTS1, INTS12, IP6K1, IP6K2, IPO7, IPO8, IPO9, IRAK1, IST1, ITPRID2, JMJD1C, JPT1, JUP, KANK2, KARS1, KEAP1, KHSRP, KIAA1217, KIAA1671, KIF11, KIF13B, KIF14, KIF1B, KIF21A, KIF2C, KIF3B, KIF5B, KLC1, KLC2, KNL1, KNTC1, KPNB1, KRT18, KTN1, LARP1, LARP4, LARS1, LAS1L, LASP1, LBR, LCAT, LCP1, LDHA, LDHB, LEMD3, LGALS1, LIMA1, LIMCH1, LIMD1, LLGL1, LMNA, LMO7, LPIN1, LPIN2, LPIN3, LPP, LRBA, LRPPRC, LRRC59, LRRFIP1, LRTM3, LSG1, LSM14B, LTN1, LUC7L3, LUZP1, LZIC, LZTFL1, MACF1, MACROH2A1, MAGEA4, MAGEB2, MAGED2, MAP1A, MAP1B, MAP3K20, MAP4, MAP4K4, MAP4K5, MAP7D3, MAPRE2, MAPT, MATR3, MAVS, MAZ, MB21D2, MCCC1, MCCC2, MCM4, MCM6, MCM7, MDN1, MED1, MED14, MICAL3, MICALL1, MIDEAS, MISP, MKI67, MLLT11, MPRIP, MRE11, MRPL1, MRTFB, MSH6, MSN, MSTO1, MTHFD1, MTR, MUC16, MVP, MYEF2, MYH9, MYL12A, MYLK, MYO18A, MYO1B, MYO1C, MYO6, MYO9B, N4BP1, N4BP2, NAA30, NAA35, NAA50, NACA, NAMPT, NANP, NAP1L1, NAP1L4, NAPG, NARS1, NASP, NAT10, NBAS, NCAPD2, NCAPG, NCAPH, NCK1, NCK2, NCKAP5L, NDRG1, NECAP1, NECAP2, NEDD4L, NEDD8, NEK9, NELFCD, NELFE, NES, NF1, NF2, NFAT5, NFKB1, NFKB2, NFKBIE, NHLRC2, NIBAN2, NME1-NME2, NMT1, NOB1, NOD2, NOL10, NOL11, NONO, NOP2, NOP58, NOS1, NOTCH2, NPAT, NPLOC4, NPM1, NR3C1, NRBF2, NRBP1, NSF, NSFL1C, NT5C2, NUCLEOLIN, NUDC, NUDCD1, NUDCD3, NUDT2, NUDT21, NUDT5, NUFIP2, NUMB, NUMBL, NUP107, NUP133, NUP160, NUP214, NUP37, NUP62, NUP88, NUP98, OFD1, OGA, OLA1, OPTN, ORC2, ORC3, OSBPL11, OSCP1, OTUD4, OXSR1, PA2G4, PABPC1, PAGE2, PAICS, PAK2, PALD1, PALLD, PALM2AKAP2, PALS1, PAPOLB, PARD3, PARP1, PARP10, PARP14, PARP4, PATJ, PATL1, PBK, PC, PCBP1, PCBP2, PCCA, PCCB, PCM1, PCMT1, PCNP, PDAP1, PDCD5, PDCD6IP, PDCL, PDCL3, PDIA6, PDLIM4, PDLIM5, PDLIM7, PDXDC1, PEA15, PEAK1, PES1, PEX14, PFAS, PFDN2, PFDN5, PFDN6, PFKFB2, PFKL, PFKM, PFN2, PGAM1, PGK1, PGRMC2, PHACTR4, PHAX, PHB2, PHGDH, PHKA1, PHLDB1, PHLDB2, PICALM, PIH1D1, PIK3AP1, PIK3C2A, PIK3CA, PIKFYVE, PIP4K2C, PKM, PKN2, PLEC, PLEKHA5, PLEKHG3, PLEKHO2, PLIN3, PLRG1, PLS1, PLS3, PMS1, PNN, POLD1, POLR1A, POLR2B, POLR3A, PPFIBP1, PPIA, PPIB, PPID, PPL, PPM1B, PPME1, PPP1CA, PPP1CB, PPP1R12A, PPP1R13L, PPP1R18, PPP1R9B, PPP2R2A, PPP2R3A, PPP3CA, PPP4R1, PPP6R2, PPP6R3, PRDX1, PRDX6, PREX1, PRIM2, PRKAB1, PRKAR2A, PRKDC, PRMT7, PRPF3, PRPF40A, PRPF8, PRRC2A, PRRC2C, PRUNE1, PSD, PSMC2, PSMC3, PSMC6, PSMD1, PSMD11, PSMD12, PSMD2, PSMD3, PSMD4, PSMD8, PTBP1, PTK2, PTPN1, PTPN11, PTPN12, PTPN13, PTPN23, PUF60, PXN, PYGL, QRICH2, R3HCC1L, RAB11FIP1, RAB11FIP5, RAB6B, RACGAP1, RACK1, RAI14, RAN, RANBP1, RANBP2, RANBP3, RANGAP1, RAPGEF6, RAPH1, RARS1, RB1, RBBP7, RBM10, RBM25, RBM26, RBM27, RBM39, RBMX, RC3H1, RDX, RECQL, RELA, REPS1, RFC1, RFX1, RIC8A, RICTOR, RIN1, RIPK1, RIPK2, RNF213, ROCK2, RPAP1, RPAP3, RPGRIP1L, RPL10, RPL11, RPL13, RPL13A, RPL14, RPL15, RPL17, RPL18, RPL18A, RPL22, RPL23, RPL23A, RPL24, RPL26, RPL27, RPL27A, RPL28, RPL3, RPL30, RPL34, RPL4, RPL5, RPL6, RPL7, RPL7A, RPL8, RPL9, RPLP0, RPLP2, RPN2, RPRD2, RPS11, RPS12, RPS14, RPS15A, RPS16, RPS2, RPS20, RPS23, RPS24, RPS25, RPS27L, RPS3, RPS3A, RPS4X, RPS6, RPS6KA1, RPS7, RPS8, RPS9, RRBP1, RRM2, RRM2B, RSL1D1, RTCB, RTN4, RUNX2, RUVBL1, RUVBL2, S100A11, SACK1G, SAFB, SAMD9, SAMD9L, SAP130, SAP30BP, SART1, SART3, SCAF4, SCRIB, SCYL2, SEC16A, SEC24B, SEC31A, SERBP1, SF1, SF3A1, SF3B1, SF3B2, SF3B3, SFPQ, SH3BP5L, SH3GL1, SH3GLB2, SH3KBP1, SH3PXD2B, SHC1, SHROOM1, SHROOM2, SHTN1, SIN3B, SIPA1, SIPA1L1, SKA3, SKIC2, SLAIN2, SLC1A5, SLC25A3, SLC25A44, SLC25A5, SLK, SMAP2, SMARCAD1, SMARCE1, SMC4, SMCR8, SMG7, SMPD4, SMTN, SMTNL2, SNAP23, SNAP29, SND1, SNRNP200, SNRPA1, SNRPD1, SNRPD2, SNRPD3, SNRPG, SNRPN, SNW1, SNX1, SNX2, SNX4, SNX5, SNX6, SNX8, SNX9, SON, SOWAHC, SPAG1, SPAG5, SPART, SPTAN1, SPTBN1, SQSTM1, SRGAP1, SRGAP2, SRP54, SRP68, SRP72, SRSF11, SSH3, ST13, STAM, STAM2, STAMBP, STAT1, STAT2, STAT3, STAU1, STAU2, STIP1, STK38, STMN1, STRAP, STRIP1, STRN, STRN3, STRN4, STXBP4, SUB1, SUGP2, SUGT1, SURF4, SVIL, SWAP70, SYNCRIP, SYNE1, SYNE2, SYNJ1, SYNJ2, SYNPO, SYNRG, TAB2, TACC1, TACC3, TAF7, TAGLN, TAGLN2, TANC1, TANC2, TANGO6, TAOK3, TARDBP, TARS1, TASOR, TBC1D15, TBC1D2B, TBC1D5, TBC1D8, TBCE, TBCEL, TCERG1, TCF7L2, TCHP, TCOF1, TCP1, TEAD4, TEX2, TFCP2, TFE3, TFIP11, THADA, THOC2, THRAP3, TIPRL, TJP1, TK1, TKT, TLE3, TLN1, TMEM33, TMEM43, TMOD3, TMPO, TNIP1, TNPO1, TNRC6B, TNS3, TOGARAM2, TOM1, TOMM34, TOP2A, TOX4, TP53BP2, TPD52, TPD52L2, TPM3, TPR, TRADD, TRIM25, TRIM28, TRIM56, TRIO, TRIP4, TRIP6, TRRAP, TSC1, TSC2, TSN, TTC1, TTC12, TTC4, TTC9C, TTF2, TTI1, TUBA1B, TUBA1C, TUBA3E, TUBB, TUBB3, TUBB6, TUBGCP3, TWF1, TWF2, TXN, TXNDC9, TXNL1, TXNRD1, TYMS, U2SURP, UBA1, UBA6, UBAP1, UBAP2, UBAP2L, UBC, UBE2M, UBE2O, UBFD1, UBR1, UFD1, UNC45A, UPF2, URI1, USO1, USP10, USP14, USP15, USP16, USP24, USP32, USP47, USP5, USP9X, UTRN, VAPB, VARS1, VBP1, VCL, VCP, VCPIP1, VDAC1, VDAC2, VDAC3, VIM, VMA12, VPS13C, VPS33A, VRK2, WAPL, WARS1, WASF2, WASHC2C, WBP11, WDR1, WDR36, WDR43, WDR44, WIPI1, WIPI2, WNK1, WWOX, XAB2, XIAP, XPO1, XRCC5, XRCC6, XRN1, XRN2, YAP1, YARS1, YEATS2, YKT6, YLPM1, YTHDC2, YTHDF1, YTHDF2, YWHAB, ZBTB33, ZC2HC1A, ZC3H14, ZC3H15, ZC3HAV1, ZFR, ZGRF1, ZKSCAN7, ZMYM4, ZNF185, ZNF281, ZNF516, ZNF598, ZNF638, ZW10, ZYX
